Source: Rummagene, which extracts columns of genes from supplementary tables. Genes are given as human symbols even where the study used another organism, and not in the table's order.

Genes (8): CALCOCO2, MFF, MFN1, MFN2, OPTN, PINK1, TIMP1, VIM
Column: 41598_2025_19540_MOESM1_ESM.docx-1-Target_gene

Paper: PMC12586569
